Paper: PMC2747103
Source: Rummagene, which extracts columns of genes from supplementary tables. Genes are given as human symbols even where the study used another organism, and not in the table's order.

Column: nihms124699.nxml--Gene
Caption: Among these six genes, PRKAB2, CHD1L, BCL9 and GJA5 had enriched expression in RVOT (**Table 2**)  Expression of TOF CNV genes in the human right ventricular outflow tractPRKAB2PDIA3PFM05CHD1LBCL9ACP6GJA5RAF1TMEM40no genesTBX1NOTCH1JAG1ASXL2KIF3CRAB10BCL11APAPOLGPELPUS10PEX13KIAA1841AHSA2USP34SNORA70BXPOlFAM161ACCT4PPM1K
Genes (22): CHD1L, NOTCH1, JAG1, ASXL2, PRKAB2, USP34, SANBR, PUS10, BCL9, TBX1, RAF1, CCT4, PAPOLG, PEX13, RAB10, GJA5, TMEM40, ACP6, FAM161A, KIF3C, BCL11A, PPM1K
